Paper: PMC5210503
Source: Rummagene, which extracts columns of genes from supplementary tables. Genes are given as human symbols even where the study used another organism, and not in the table's order.

Column: mbo006163134st4.xlsx-Sheet1-ID_1
Genes (1424): PPL, TTLL10, ESYT3, NR1D1, FBXW10B, TMEM184A, SLC46A3, SCCPDH, MAML3, CCDC141, IL36RN, PLEKHG1, EVPLL, PCDH9, CYP2W1, KLK12, PSAPL1, PM20D2, KRT24, RAB40AL, SLC25A2, C18orf54, TM7SF3, ATOSA, BCORL1, CLCN5, AVPI1, PADI1, USP51, RBP5, C15orf62, AGXT, ULK1, FKBP10, ELF5, SLC13A1, NAV2, TTYH1, RASGEF1B, IGF2, MMP11, ABCG1, GSE1, NLRP5, CHST6, ZNF431, CA9, ANKRD30A, OR52K2, RERE, LPAR4, ATOH8, GPR137C, TOM1L2, BNIPL, NRG1, SLC15A1, RGS14, SLC16A12, SEC14L2, MC2R, RASGRP2, PCYT1B, HCAR1, MEOX1, FAM43A, DSC2, CRISP3, FGD3, PSTK, TOP2A, LRRN3, AQP5, FLCN, MCM8, TBC1D30, M1AP, DIO2, GPX5, AXIN2, LDOC1, PHETA2, CRYBA1, SLC6A12, SLC17A1, UPK2, RCN3, EPYC, ZNF491, TGM5, LYPD5, CABLES1, PRSS22, MIDN, TSPAN2, KLF4, DUSP8, STMN1, RIPOR3, TRAIP, DGCR6, WNT11, PCDHB4, OTUB2, HMGCS1, SPRR2G, ACRBP, CSF2RB, TMEM213, ENKUR, MYBPHL, ZFR2, KCNJ2, ZNF117, SOX9, ALS2CL, ZNF83, MS4A14, GPR45, ABLIM2, ZMAT1, TAT, OMG, EMCN, DNAJB13, CD79B, CCK, CRCT1, MADCAM1, FAM184B, UNG, GPR22, PPM1M, PPP1R3G, PCDHB14, DNM1, SYCP2, CPTP, ANKLE1, ARL14, SH3PXD2A, KMT2B, SKA1, ANP32E, SKA3, SLC43A3, KRT37, EPS8L2, VRTN, TMPRSS6, ENTREP3, LY75-CD302, RADX, SLC16A6, LRRC25, HK2, SH3GL2, C10orf53, RGS4, FCRL4, SPNS3, FAM222B, GBA1, MGRN1, CYP8B1, BMPR2, TNFRSF8, HEYL, RBP7, KCNC2, KLK11, TENM1, ABCG4, OLIG3, MAP1LC3B, PRR11, ZSWIM4, STEAP4, KMT2D, PRSS35, CRIP2, KCNA4, SGK1, RND2, ZDHHC15, TGM1, HAUS5, SIGLEC5, GIPR, ZNF750, ATXN2, LCE3E, KIRREL2, XIRP1, APOBEC3D, C21orf58, PLBD2, SFMBT1, ANGPTL7, MCM10, OGDHL, TMPRSS13, MAK, SLITRK1, CYTH4, ENTPD2, PLAT, MPIG6B, ARHGEF33, SLC6A14, CEP55, GM2A, BEST1, CFH, NRSN2, HTR2C, HMMR, SPOCK2, TCF7, GPRC5A, ADAMTS9, LZTS1, CALB1, HMGN2, HS6ST3, KIF4A, JAG1, ANKRD34A, VIPR1, NEURL1, BTG2, IL6R, PCDH1, CXXC5, SDCBP2, GPX3, PTPRQ, SHANK2, RGS7, ZNF853, SPTA1, CLCF1, FYCO1, FERMT1, IL17REL, CYSRT1, EPDR1, CD200, TAF7, ZNF280B, FANCD2, COX6B2, PIEZO1, STUM, SPRR4, DDAH1, CHP2, TUB, PHACTR4, VSIG10L, DOCK2, KMT2C, POF1B, MAFB, TMPRSS11E, ERMN, IGSF22, ENDOU, C2orf72, PLCXD3, SCN1A, TMEM52, CEL, CHST10, MYF5, RFX6, TANC2, SMIM10, MMS22L, LRRC34, MAL, HHIPL1, PLA2G4E, DEPDC1B, SLC16A9, PPBP, IGFN1, HSPB8, TMEM132B, TMEFF1, NECTIN4, CYBB, HEPH, KBTBD11, GAREM1, AKAP4, PLEKHM1, DCAF12L1, SLIT3, CELF3, SLC29A4, CACNA1B, RGS7BP, KRT6C, YPEL2, CCNF, C6orf132, KCTD21, CXCL8, BARHL1, SMC2, ADD2, TOB1, EPOP, CLSPN, EME1, GABRE, HPGD, SPRN, LIMD2, SCNN1B, USP2, MYH14, CAMK4, CTSF, GCG, PIF1, TCF19, POSTN, GP5, H2AX, POTEF, PTGFR, MTF1, ANK3, PNMA3, ZNF684, HSPG2, SYT9, GMNC, ZHX2, RORA, BNIP3L, TUBA3D, ADAMTS1, CIT, ZNF670, DENND2D, WFDC8, GGT6, AGMAT, ACSM2B, PCSK9, ZYX, MAP2K3, SMIM5, CCDC89, RAD54B, RNF39, BARD1, CYP4F22, AMPD3, CNTN3, GDA, GRHL1, H4C4, DMRT1, RRAGC, IFITM10, DZIP3, FGFBP3, ABL2, EFNA3, APOBEC3B, NDRG4, TIPE3, CPAP, ALOX12B, GALNT13, PLXNA3, RAD51, FADS1, TRIM59, MMP10, CTNNA2, PTPRM, KIF14, SLC22A23, STMN3, TNNT2, PAQR8, TNS4, GFPT2, RGS2, MLF1, BCL2L10, SPSB4, ADAMTS8, BDH1, FAM228A, CPEB2, SLC6A17, ABCG2, PRDM12, VAX1, MYO5C, SERPINB11, CDCA5, ATP2B4, C9orf40, SYT12, HMGB1, PCDHB10, HLA-DPB1, CRB2, MTTP, DDX43, VASN, PLA2G2F, PSRC1, NPTX1, SPON1, GCM2, CPA4, FGFR4, SPIN2A, RGS17, GLDC, SHISA7, PORCN, SCNN1G, LRRC56, CNTNAP2, TMTC1, XK, SLC7A2, MNS1, MAT1A, C3orf18, CACFD1, FOXO3, SPANXN5, PERP, SLC9A1, ITPKC, PRR12, H4C11, ATG2A, DUOX2, XKRX, RND1, RACGAP1, NPTX2, S100A12, CES2, WDR26, SLC6A20, B4GALNT3, NEUROD2, NXPH3, PBOV1, UPK1A, RASSF5, KIF15, IQSEC2, HR, PTPN20, ACAN, KLK4, PLA2G4D, CDCA2, CKAP2, ARG1, PTGS2, NCAPH, GAB2, MAST4, HEPHL1, TAGLN, CAMK2N2, IGFL1, KCNV1, BTNL9, CXCL11, KCNC3, ZFYVE28, ADAMTS14, FGA, DAGLA, ZNF732, ASPNAT, CASZ1, ZNF703, IL13, NDST1, SETD1B, CALB2, AQP11, GTSE1, ZBTB20, MAB21L4, TNFSF4, MAPRE3, ADAMTS4, IVL, ITGAX, KCNAB2, ACSS2, ARHGAP27, TPH2, RPA4, GAS1, LMF1, NOTCH3, RERG, SAPCD2, C6orf15, NBEAL2, CFLAR, MUC15, KCNJ13, FLRT2, TICAM1, EDAR, NCOA6, SIK1, ZNF91, SV2A, KCNA7, SOX4, TMEM45B, KCNS1, RHAG, SPRED3, ANGPTL1, RCCD1, POLA1, ANGPT1, GLYATL2, GFAP, ZNF365, CTAGE8, FOXO1, ARHGEF37, GP1BA, FEZF1, PRAME, NCAPG2, PCDHB3, ADGRE2, INCENP, NLRP9, KLHL34, WHRN, PEG10, RLN1, YOD1, CHRFAM7A, LRCH2, B3GALT2, GNG3, CDHR2, CREBRF, DUSP10, CCNP, MBD6, AHDC1, PDE4C, ASPHD1, USP37, CSMD3, PPP1R3B, DCDC2B, MGARP, GRIN1, SDR9C7, DNAJC25-GNG10, AGTR1, ITGAL, NLGN3, FOXH1, LHX1, KRT6B, ECT2, LUZP2, VGLL3, CPA6, COBL, HPCAL4, ADM, RASAL1, ANGPT2, SMPD3, CYP2C18, NELL1, PANX2, GINS3, EGR3, ERV3-1, FCHSD1, SLC5A5, G6PC2, SPDYE2, XYLT1, SLC1A7, TMEM200B, CSPG4, TOX3, KIF26B, AHNAK2, SNCG, GBA3, CDKL2, IL17B, PRH2, GRB7, SLC35G3, PNMA8B, ETV1, MTSS1, SERPINB3, ARID1A, WNK1, MCM6, KCND2, F7, SLC39A2, HAS3, HTR2A, NIBAN1, CALCA, AUNIP, BPIFC, EYA4, CARD14, TP53INP2, CEACAM6, CYLC2, RSPO4, OTULINL, ARHGEF4, PTPRD, COL10A1, NUTM2G, CCNA1, LSMEM1, PKHD1L1, SGK2, ATP2A3, SYNGR3, DNA2, DOCK3, SORCS2, POLQ, TIMP2, KLK10, TP53INP1, RAI1, VSIG4, SLC30A1, CPXCR1, MZT1, PDK3, C1QTNF7, AKAP13, GALM, BCL9L, RNASEH2B, POM121C, EP400, S100A9, SRSF12, CCN2, PRSS21, CYBRD1, OXGR1, AHNAK, MRGPRF, PALD1, KLHL23, MEST, C22orf23, ALDH1A3, TLX2, MYH15, GPSM1, TFR2, ELOVL4, TVP23A, VILL, RSAD2, MYO1F, TDRD9, SERTAD2, JAM3, FOXQ1, PIP5K1C, DOP1B, ADGRG5, BEAN1, IL33R, JUP, EPOR, TSSK1B, CD300E, CLDN11, GRHL3, SLC35G2, RNF44, CNTLN, NOTCH1, SETBP1, FFAR4, KRT4, CEACAM19, CDC6, KDR, PRIM2, CALCR, UBALD1, GSDMA, BRPF3, NOTO, NMNAT2, MAP1LC3C, PCDHGB7, THY1, NYAP2, GRAPL, ARHGAP30, CTSS, DES, ANGPTL5, TOM1, CERS1, ST3GAL1, GIPC3, ICAM5, KLK13, OR10W1, KLHL29, OXTR, POLE, CCDC9B, GPR82, ZNF385A, CERS3, GRIA3, KRT13, PLAAT2, MYO5B, ZNF575, ISM2, TPPP, MAPK8IP3, NDC1, HOPX, CREB3L1, PYGB, CCR4, SCG5, CHRNA6, CDC25A, SYNPR, MAF, NNAT, SIX2, MMP1, CLEC1B, SORT1, ARHGAP17, PRR29, CNTNAP1, ANKRD52, NXPH1, PAX9, GINS4, UPK1B, GP6, LCE1E, SLC29A1, CPED1, ELMOD1, POMC, HOXB8, TRIM62, PRSS27, RET, CELSR3, A2ML1, CERKL, QNG1, FOXD4L6, TAF5, VWCE, ADGRF4, INSYN2A, PLIN5, RAP1GAP, FAM229B, ZNF367, FBXO32, FIGNL1, MAP2, GJA5, UPK3BL1, CYP2C8, SPMAP2, SERPINB13, MPRIP, RRM2, STXBP5L, LUM, UBE2R2, CHEK1, SLC4A4, ZMIZ1, KDM7A, SCN2B, ERBB4, NECAB1, PCSK1, GCKR, SLC29A3, RALGDS, KLRC2, CDIP1, INPP5D, LRP10, MKX, ALDH3B2, FLNC, INSM2, H2AC11, EPSTI1, PURB, IGFBP3, CENPN, NUP210, RRAD, ELF3, PLLP, CXCL10, LRRTM2, GUCY1A1, MMRN1, RAB11FIP1, ZFPM2, PON3, ACE, SLC26A1, FBRS, TBC1D3F, PRR15L, FBXO5, MN1, CHRM2, E2F7, HES5, SCN4B, NID1, CRIP3, WASL, NCOR2, CRYM, LURAP1L, MCM4, EN2, SLC32A1, PKHD1, NUDT15, DNAAF8, WIF1, SUV39H2, DHFR, ATF7, MUC6, CTSA, C4orf46, CCL22, ELOA2, GOLGA6C, PPIF, GADD45B, GRIA1, CPEB4, AFM, CAMK2N1, TMEM86A, PNPLA2, HEPACAM2, PAX8, SEC16A, FA2H, SDK2, GPR78, PAPSS2, RBP2, NPAS2, FMOD, CCDC148, HKDC1, PDE4B, FIBIN, DCX, SLC4A10, SLC17A9, SUSD6, NEBL, ANO8, ZNF257, FMO3, SHISA2, CCDC120, GUCY1B1, ATP7B, GPR183, CCNE2, TAFA4, DTHD1, MYD88, PNPLA5, KLRG2, DNMT3B, GSDMD, CAPN5, SFTPD, ERBB3, BDKRB2, RAD9B, DDN, GYG2, RPS10-NUDT3, VSNL1, LRRC4, LY75, HES2, FOXR2, PABPC1, DUOX1, FMO2, HENMT1, GLTP, KRT80, CD53, TSPAN1, DDIT4L, CEND1, GPR132, PRIMA1, CR2, KRT23, HIPK2, SLC38A7, INA, SLC5A7, KCNJ12, KLRC1, XRCC2, RFLNB, PLIN4, DMC1, CYP1B1, CGNL1, PLN, CENPU, GDPD1, NETO2, GRM7, SMIM43, PMEPA1, WDR76, DBNDD1, SPNS2, PLD5, ZMAT3, PCP4L1, GJC2, TTC39A, SERPINB4, PCDH18, KDM6B, MCIDAS, HRNR, ATP12A, RARG, ZDHHC21, SCARF1, PLGLB1, ADH1C, SGO1, PLXNB3, VWA5B1, APOBEC3A, PLEKHG4B, CDKN1A, NR2E3, CENPO, DLX5, ERCC6L, TSPOAP1, ERVV-1, CA2, KCNK10, LEMD1, TFAP2A, THEM6, TULP4, DPYSL3, SULT4A1, CLDN1, HTR2B, TH, PARP1, CYP4F3, ARHGAP32, ARHGEF10L, SLC30A8, CNGB1, BMP2, EDA2R, SGIP1, SERPINB7, TAF7L, ZNF676, PABPC4L, GOLGA6L6, SCML2, HJV, TRPC6, ADAM2, TIFAB, OVOL1, SLFNL1, TGFB2, FAM3D, RSPO2, SLC2A4, WFDC12, ZNF492, FRAS1, LCK, PRR9, CLGN, CLEC12B, MAST3, EP300, EPHA8, RIPPLY3, NBPF10, CTSV, COL5A3, PLK4, PCDHB6, TMEM97, SHROOM4, ZNF185, TNFSF14, DKK2, MYB, WFDC6, KAZN, SLC1A4, ANKRD7, ISLR, RNF222, SLC5A10, SNRK, KLK7, KCNE2, ARRDC4, KRTAP2-4, PIK3C2B, CAMK1D, PSMB9, CLDN2, LDHAL6B, TMEM121, KIF23, NSD2, FUCA2, GLYAT, KANK4, SPATA18, FES, H4C13, C1QL4, POGLUT3, KRT82, EEF1A2, RCOR1, ASPRV1, ATP6V0E2, KAZALD1, SLC7A13, PRDM1, ELAVL2, SPACA4, TMEM42, IL21R, OLFM3, GYPE, TSC22D2, SYT11, C5orf47, APOC2, PXT1, MSANTD3-TMEFF1, KCNT1, GJB4, SIRPA, ACBD7, PNMA8A, C1orf116, MEDAG, PI3, RNF208, AGTR2, LRP2, SMG7, TLR4, ALOX5, NGFR, ADAM11, SERPINE1, SPEN, TAL1, KCNJ4, LYNX1, FLVCR2, ZDHHC11, KDM4B, LRRN2, GCK, GCNT4, ELFN2, UBQLN2, LMO7, PODNL1, CHRDL1, PLPP2, EEIG1, ICOS, GABRA5, ADGRL2, NATD1, MEIOB, PTX3, CPT1A, SERPINB9, ZFHX2, FOSL2, CXCR1, KLK9, LY6G6C, MLXIP, BARX2, ATOSB, SASH1, PDCD1, SPATA31D4, C14orf39, SPRR1A, NRIP3, SEMA3C, SCARA3, AZGP1, SHMT1, CHST7, ESPNL, PATE1, ADAMTS17, SHCBP1, TNFRSF1B, HECTD4, DERL3, KPRP, TMEM229A, CYFIP2, ADAM12, TCEAL7, NPEPPS, LEF1, MXD1, GABRB2, PTPN5, CCNI2, PPP1R13L, ALOXE3, RREB1, ASIC4, APLP1, KCNQ4, MATN3, SIPA1L2, SMURF1, SERPINB1, MAP3K8, EPN3, MYO7B, FOXF2, WNT10A, PCDHA12, SACK1A, GPM6A, OPN5, SFRP5, AFF1, MSR1, PHACTR3, ACAA2, KCNE1, MYBL2, STC1, HMOX1, PADI2, SLAMF6, KIF13B, CEBPA, DISP3, GLRX, CST6, NEK2, CLDN9, ADORA1, MAB21L2, ZFHX3, SACK1E, LYPD6, PIK3IP1, COL24A1, STRA6, UNC5B, CMIP, CRISPLD2, TCHH, GEN1, C1orf115, PSORS1C1, BTG1, EHD2, DCC, PITX1, IRAK3, AK7, KRT9, LRR1, CYP26B1, RFPL2, HYAL1, METRNL, CDX2, PNPLA1, NAALADL2, KAT2B, FUT9, PEG3, PPARD, FUT8, KRT17, KRT79, HTR1F, TRABD2A, SHF, AOC3, CFTR, TRIM22, COCH, ZNF648, ATXN1, LRATD1, ZFP36L1, KCNJ14, LMTK1, TRPV3, LGI3, PLEKHA7, C11orf96, NPL, HOXC13, COL1A1, DSG4, SLCO4C1, B3GALNT1, ASPG, NSUN7, DPYD, ADARB2, KRTAP5-9, POLR2J2, BMP3, NRGN, BIRC5, MYEF2, SATB1, CRTAM, OXER1, ALDH8A1, PRRT2, LRRC10B, MPP2, SRD5A2, SLC9A2, TGIF2LY, TNS1, SASH3, FOS, NOS2, FGB, ESRRG, MYCN, MELK, SLC6A19, PLCD1, ABLIM3, ENKD1, FRMPD1, CSN2, ADIRF, LCE3D, GABRA4, CDT1, BHLHE41, AQP9, KLF15, PNLIPRP3, SLC1A2, PARD6B, VN1R1, NKPD1, TMEM116, CHDH, CKS1B, NFAT5, PNPLA7, RNF224, IDS, TMT1A, NCMAP, SHC2, PREX1, LRAT, ARHGAP11A, APLN, MNT, TSPYL6, SLC25A47, ZWINT, NT5M, PGR, P2RX5, ZNF841, PDGFRA, KPNA2, ADAMTS15, ARHGAP19, KRTAP4-11, SULT1E1, RIPOR1, PGRMC2, CEMIP, FN1, FRMD1, ICAM1, GNG4, OSR1, CTAG2, TNFRSF9, DAPL1, FTCD, IL17D, GRIN2C, NHLH2, THNSL1, MAG, PSCA, AOC1, GPR35, IGLON5, CUX1, PLA2G3, CDK5R1, PHF19, IGFBP6, MDH1B, UNC13C, ZNF426, CHTF18, LIPH, KRT33B, ANO5, CAMK1G, RAB39B, PRRX1, LRRTM4, PHLDB3, DUT, SLC17A4, ZFP36, DENND2C, MYOC, TPRG1L, RSPO3, CCDC8, TMEM35A, TTYH3, ATRNL1, CNFN, PRC1, SLC5A1, SON, TP53TG3D, SOWAHB, PITPNM2, TLCD4, FOXE1, PPP2R2C, DCLK1, CYP1A1, C11orf21, TTC9, MAP3K9, ADPRH, PRKN

Column: mbo006163134st4.xlsx-Sheet1-Symbol_1
Genes (1421): SASH3, RGS2, CHST6, BARD1, SIX2, SMIM43, AFF1, GPX3, ADIRF, KCNS1, C1QTNF7, FBXW10B, ZSWIM4, SLC30A8, MATN3, NRIP1, CD200, DLX5, CYP2C8, DDIT4L, ZNF575, CDCA2, GP1BA, NCAPG2, CNTNAP1, ZNF703, BMP3, PLLP, TMEM200B, TGM5, ZNF83, RIPOR1, AKAP13, EYA4, POSTN, NIBAN1, FBRS, CPTP, GRIA1, PHACTR3, CXCL8, BRPF3, GUCY1A1, CSF2RB, LY75-CD302, SULT4A1, SLC26A1, BIRC5, TENM1, NMNAT2, TRPC6, PRR9, SOX4, WDR76, PTPRQ, ASIC4, CDIP1, DEPDC1B, STUM, NUDT15, KCNK10, PTGS2, ABCG4, TPRG1L, MAP3K8, FYCO1, LRRC56, SPNS2, H2AX, LRP10, NCMAP, METRNL, CTSF, KCNJ4, PRR29, ZNF670, BTG1, SACK1E, TSPAN1, ABLIM2, LRRN3, MSANTD3-TMEFF1, CFTR, PCDH1, ISM2, MYO1F, RFLNB, RASSF5, KDM4B, SLC29A4, KRT33B, DNAJB13, TNFRSF9, IGF2BP3, PRC1, NDRG4, GP5, NAV2, RASAL1, KDM7A, HOXC13, TMPRSS13, CYP1A1, ARL14, MPRIP, HMGN2, SCML2, PNPLA1, SLC29A1, ITPKC, TLX2, TMEM86A, KPNA2, CYBB, MAGI1, GRM7, JUP, SLC6A19, ENKD1, CALCA, MCM10, RPA4, PTGFR, PI3, FMO3, MAF, SIRPA, PLA2G3, ANP32E, FN1, CES2, EHD2, PHLDB3, HCAR1, SHC2, ACRBP, ZBTB20, EPSTI1, RNASEH2B, TMEM121, SUSD6, AQP11, UPK2, MAST3, AOC3, HIPK2, PCDHB3, SLC6A20, NYAP2, PPP1R3G, MUC15, PCDHB14, SPRR2G, PAX8, PLA2G4E, TSPYL6, MCM8, SORT1, PANX2, RNF44, AFM, PLEKHG4B, HYAL1, JAM3, ZFP36, TRIM59, PPP2R2C, ARHGEF33, KRT80, NRSN2, ZFR2, THEM6, KLK4, MAP2, CR2, WNK1, GNAI2, DUSP10, HLA-DPB1, HEPH, MYB, ZNF185, KAZALD1, TAGLN, PRRT2, SCNN1G, MTSS1, PON3, EMCN, NXPH1, HEPHL1, MXD1, LRRC4, ANKLE1, ZNF732, USP51, GSDMD, SGIP1, PPP1R13L, CABLES1, RCCD1, NLRP5, PCDHGB7, GALNT13, PSTK, ATXN1, FGD3, COL10A1, RAD9B, KCNE2, NCOR2, PARP1, B4GALNT3, FKBP10, DENND2C, PTPRD, ULK1, XIRP1, SDCBP2, GABRB2, GRIN1, CLDN1, DSG4, LCE3D, SOX9, PNLIPRP3, GPR45, OXER1, FUT8, PABPC4L, EP300, DUOX1, LCK, ESYT3, CSPG4, ZDHHC15, INA, RCOR1, PLIN5, TTC9, PHACTR4, SCCPDH, RRAD, GUCY1B1, KIF14, C14orf39, UPK3BL1, MYD88, ATOSA, CA2, LRCH2, GTSE1, CNTLN, KLF15, PPL, PABPC1, HES2, PRSS35, RERE, PNMA3, MAST4, TOM1L2, RASGEF1B, CYP4F22, TRABD2A, NRGN, MCIDAS, CUX1, LSMEM1, GCG, CHP2, MEIOB, LURAP1L, PCSK1, SYNGR3, IGFL1, PM20D2, KCNC2, MYCN, SLC6A12, FAM228A, OLFM3, TVP23A, KIF23, LUM, RND2, CAPN5, ZNF676, LYPD5, FOXH1, FGFBP3, MNS1, GGT6, ITGAL, FLRT2, SPOCK2, WASL, IDS, INCENP, AQP9, MAP1LC3C, RAD54B, NKPD1, SPSB4, TAF7, GBA1, LHX1, NOTCH3, SLC39A2, RORA, FLVCR2, COCH, CCK, CKAP2, FEZF1, SPMAP2, PDE4B, ENDOU, HTR2A, WDR26, BCORL1, ADGRF4, GAB2, NPEPPS, PCDHB10, LGI3, GALM, EPDR1, IL13, FCRL4, SERPINB11, SOWAHB, MEOX1, RIPOR3, DNM1, MYBPHL, PRAME, TAF5, COL24A1, KCNE1, UPK1B, MYH15, ZFP36L1, DUOX2, AUNIP, PPARD, KLRC1, TGIF2LY, BDKRB2, DNMT3B, ADAMTS15, PREX1, BLOC1S3, CXCR1, BBS9, LIPH, NDC1, KLK12, PLEKHA7, FA2H, EPN3, DERL3, CIT, TAFA4, PHETA2, HPGD, ADH1C, PRSS22, NDST1, EGR3, ZNF648, PSAPL1, SYNPR, CXCL10, CAMK2N2, KRT24, NCKAP5, SDK2, FMO2, TLCD4, UBE2E2, NXPH3, TGM1, KCNJ13, NAALADL2, CALB2, CNFN, SETBP1, TLR4, C2orf72, KIF4A, FAM3D, NOTCH1, H2AC11, RHAG, PGR, ELOVL4, CYP26B1, MMP10, CNTN3, SYCP2, FES, GP6, NNAT, ARHGEF37, LRRK2, KPRP, TMEM52, NPTX2, PLEKHG1, KAZN, PTPN20, MIDN, GPM6A, KCNQ4, SLC35G2, WNT10A, SLC9A1, SLC43A3, ADGRE2, HMGCS1, KRT6C, HAUS5, CENPU, PERP, CERS1, PIEZO1, ALDH1A3, ANKRD30A, SETD1B, TANC2, RREB1, ADAM2, FCHSD1, HJV, RAB39B, CALCR, FRMPD1, CCDC120, ELF5, XKRX, CSN2, GM2A, MAPRE3, ABCG2, DZIP3, S100A12, DUSP8, NETO2, CEACAM19, ZFHX2, LY6G6C, CDK5R1, AGTR1, WIF1, CYRIA, CFLAR, SPATA18, ESRRG, ARHGAP11A, SCARA3, ZNF117, ZNF426, FGB, CDX2, B3GALT2, CCL22, PALD1, APLP1, ZMAT1, PLCD1, EPOP, ZNF257, IGFBP6, TOP2A, EEF1A2, ANKRD52, ENKUR, RRM2, CNTNAP2, VAX1, CRB2, HPCAL4, CHRDL1, MAB21L4, CD79B, HRNR, NEUROD2, PRR11, TSPOAP1, SLC5A10, MC2R, PADI1, NATD1, POGLUT3, CDC25A, EPOR, MAP2K3, PEG10, MYF5, GPSM1, GNG3, SAPCD2, PNPLA7, DDN, SKA1, HES5, ARHGAP19, PSCA, SGK1, SLC17A9, CPAP, CENPO, KLF4, SPANXN5, TPH2, GPR183, C10orf53, PCP4L1, PODNL1, ARRDC4, PLA2G2F, KLHL29, NPL, MSR1, KRTAP4-11, AXIN2, CCNA1, DNAAF8, AMPD3, SERPINB1, ELAVL2, GPRC5A, MCM4, SERPINB4, SULT1E1, HAS3, WFDC8, ALDH3B2, AGXT, SEC14L2, CCDC148, ANK3, CYP2C18, E2F7, PKHD1L1, CD300E, RERG, ADD2, MYEF2, PCDHA12, BTG2, CYBRD1, RAB11FIP1, SATB1, NLRP9, ARHGAP32, GABRA5, OR10W1, GBA3, JAG1, CRYBA1, CPXCR1, CALB1, CARD14, ADPRH, SV2A, SHROOM4, BPIFC, SDR9C7, ADAMTS1, TSC22D2, FLNC, NECTIN4, TMPRSS6, ARID1A, MYO5B, ALOXE3, PLA2G4D, POLE, KRT17, IGFBP3, IL33R, ARHGAP30, CDKL2, EDA2R, C21orf58, NOS2, PRKN, TRIM22, PLAT, SLC7A13, PCDH18, CHST7, PPBP, SPTA1, FBXO5, MAP3K9, YOD1, SCN2B, SLC17A4, RSPO4, ELOA2, CDHR2, NID1, C15orf62, PSRC1, HS6ST3, GLYATL2, KCNJ14, HK2, TULP4, MADCAM1, RAD51, MLF1, VRTN, DUT, PLAAT2, CCDC8, LPAR4, UNG, ADAMTS17, RGS7BP, DDX43, GPR35, KLK9, MYOC, PXT1, LRRTM2, SLITRK1, RCN3, KRT13, NFAT5, LZTS1, KRT37, TNFSF4, LRRFIP1, MAB21L2, NUP210, TAF7L, WFDC6, ZNF91, LCE3E, CYP4F3, CLEC1B, SERPINB13, TMEM97, C11orf21, CYFIP2, RGS17, CPT1A, CLGN, TRAIP, TTC39A, SLC16A12, RBP2, ACAA2, SLC7A2, SERPINB9, SMG7, CSMD3, GABRE, GRHL3, COL1A1, CEBPA, EEIG1, TUB, GJB4, SIGLEC5, ANKRD34A, SNCG, AHDC1, PLXNA3, ZNF280B, SPRED3, CRTAM, TMEM35A, CCNI2, KCNAB2, COL5A3, GRB7, MELK, DOCK2, FOSL2, NEURL1, G6PC2, PYGB, PRIMA1, PAQR8, LRAT, DBNDD1, ANGPTL5, CLEC12B, NRG1, KMT2C, AKAP4, PRH2, AVPI1, SON, TIMP2, SMPD3, KLK7, ADAM19, ADGRG5, LYNX1, GFPT2, TOM1, TTYH1, SRSF12, SFMBT1, ANGPTL7, GSDMA, BTNL9, GFAP, ADM, KIF15, ZNF853, CA9, GPR132, OSR1, PIF1, ANKRD7, LEF1, PLPP2, DDAH1, AGMAT, TAL1, GCK, ZMIZ1, FANCD2, DCX, DENND2D, GCM2, FAM184B, GEN1, FIBIN, ASPRV1, PADI2, BMPR2, SLC6A14, SLC1A2, MAG, SPEN, KCNV1, OXTR, NCAPH, TMT1A, MPP2, RGS14, SORCS2, FERMT1, TNS1, GLRX, ATP12A, RSPO2, BHLHE41, MPIG6B, GDPD1, ATP2A3, PRSS21, ANO5, SEC16A, C18orf54, ADAM11, IL17B, NELL1, TMEM116, SPRN, RAI1, ESPNL, KLK13, SERPINB3, GRIA3, AHNAK, ACE, MKX, CTAG2, ANGPTL1, SPNS3, FOXO1, IL17D, MLXIP, NPAS2, LRR1, C6orf15, KMT2B, PIK3C2B, SHF, LRRC25, PRDM12, BDH1, APLN, MDH1B, CCNF, GAREM1, B3GALNT1, SHISA7, NEBL, HHIPL1, SLC2A4, OR52K2, PTPRM, DISP3, AQP5, TOB1, SLC4A4, LMTK1, INSM2, MAK, PATE1, RFPL2, CCN2, VWA5B1, SLC32A1, KLK11, UNC5B, EME1, CEACAM6, CYP8B1, SCG5, AK7, SHANK2, PAX9, SLC5A5, RND1, DSC2, CYP1B1, PCDH9, AGTR2, SMC2, AOC1, NRIP3, LRRC34, LUZP2, HMMR, SLC5A1, CXXC5, CYTH4, ZNF491, TPPP, SEMA3C, CCDC9B, ICAM5, ADAMTS4, ASPHD1, ACSS2, IL21R, UNC13C, NOTO, PARD6B, MYH14, CYSRT1, HOPX, EPYC, ATOH8, GIPC3, CPEB4, CHST10, PGRMC2, CERS3, TFAP2A, CDT1, CPEB2, FGA, ADGRL2, OTULINL, OTUB2, PURB, ZDHHC21, BEST1, ALS2CL, RSPO3, FRAS1, HMGB1, ERBB4, CRISPLD2, HSPB8, ENTREP3, FAM229B, HR, CPA4, NBEAL2, PAPSS2, FUCA2, ERCC6L, CMIP, VSIG10L, DPYD, IL36RN, POMC, SLC25A2, MNT, ANGPT1, VSIG4, TTYH3, SCARF1, TMEM229A, PLXNB3, EPHA8, PPIF, VSNL1, CPED1, CEND1, SLC5A7, DIO2, CCR4, CASZ1, MYO5C, SYT9, CEACAM5, LDHAL6B, TMEM213, THNSL1, PLIN4, GLYAT, GJA5, YPEL2, XRCC2, ZNF367, PDCD1, PDK3, SKA3, PLD5, ZNF431, ARG1, SLC30A1, NT5M, STMN1, GMNC, TM7SF3, MS4A14, MTF1, SLC16A9, MBD6, GCKR, SGK2, ALOX5, H4C13, EDAR, TP53INP1, TMEM184A, PRR15L, BCL2L10, SPACA4, KLRC2, SCN1A, GRIN2C, APOBEC3D, MMRN1, TNS4, CTSV, CREBRF, KCNJ12, PORCN, VN1R1, IL17REL, GINS3, HTR2C, PKHD1, KRTAP5-9, SHCBP1, FRMD1, BARX2, HENMT1, RNF208, USP2, OLIG3, IRAK3, SPRR4, ICOS, DMC1, MEDAG, ATF7, XK, IGLON5, KIF3A, ATP6V0E2, HEYL, LRRN2, FIGNL1, BNIP3L, ZYX, SPON1, RET, LCE1E, VWCE, PRIM2, CLDN11, TFR2, TCEAL7, C5orf47, PLCXD3, SLC4A10, ITGAX, ZNF841, ELFN2, ZHX2, CLDN2, NSD2, PITX1, NGFR, MIS18A, BNIPL, PNPLA2, DHFR, ZNF385A, ASPNAT, GPR78, AHNAK2, CLSPN, SLC46A3, ZWINT, MRGPRF, PHF19, KRT6B, GDA, TIFAB, CRIP2, CCDC89, SHMT1, RARG, CKS1B, GPR82, RGS4, SLC16A6, TRPV3, FGFR4, APOBEC3A, DNAJC25-GNG10, TMPRSS11E, PRKCE, CTNNA2, ACSM2B, BARHL1, UBALD1, APOC2, KLHL34, TMTC1, SLFNL1, NR1D1, LYPD6, BEAN1, ZNF684, FAM222B, ARHGEF10L, CEP55, ELF3, SLC25A47, EFNA3, VASN, MMS22L, STRA6, IQSEC2, KAT2B, SLC15A1, CHTF18, ABLIM3, STMN3, ZFYVE28, PNPLA5, KCNC3, EN2, PSMB9, CPA6, TBC1D30, WNT11, CAMK1D, KRT23, KCND2, TNFSF14, MAP1LC3B, CNGB1, FFAR4, ANO8, ATOSB, KRT79, MAT1A, GABRA4, THY1, APOBEC3B, CHRFAM7A, PLBD2, TRIM62, SHISA2, PPM1M, MYBL2, RAP1GAP, RNF224, LY75, PNMA8A, DES, CST6, RBP7, ADAM12, KIF13B, KLRG2, PLN, INSYN2A, MEST, PITPNM2, HSPG2, ACAN, ETV1, ENTPD2, CENPN, CHRNA6, GINS4, OVOL1, ATG2A, CDKN1A, MMP11, ZFHX3, ATP7B, SERTAD2, NHLH2, HOXB8, LIMD2, FOXE1, SLC22A23, ERVV-1, PRSS27, CTSS, PIK3IP1, SFRP5, MMP1, ST3GAL1, PCSK9, ANGPT2, PCYT1B, RASGRP2, CCNE2, LRATD1, NSUN7, ADAMTS8, DCDC2B, HTR2B, KDR, POLQ, CELSR3, EPS8L2, MGRN1, KRT9, CRIP3, TIPE3, BCL9L, GRAPL, SLC13A1, ISLR, TAT, SPRR1A, CCNP, H4C11, CREB3L1, PRRX1, CAMK4, MUC6, SH3GL2, PLEKHM1, ECT2, HECTD4, TRPS1, NR2E3, SLIT3, SASH1, TCF7, DCLK1, SMIM5, TCHH, DMRT1, GCNT4, FADS1, DTHD1, FOS, ACBD7, HMOX1, ICAM1, SYT11, ARHGAP27, KCNA4, GRHL1, ASPG, M1AP, PTPN5, ZDHHC11, MZT1, ERMN, FBXO32, DOCK3, ADORA1, IGFN1, CHEK1, SLC38A7, C1QL4, CEMIP, POF1B, GLTP, FOXF2, SLC1A4, TTLL10, SERPINB7, DYRK1A, TH, CTSA, S100A9, WHRN, SUV39H2, FOXO3, NPTX1, GJC2, OPN5, ARHGEF4, ZNF365, NEK2, CEL, TOX3, FAM43A, SLC29A3, CAMK2N1, EP400, TMEM42, IVL, TNFRSF1B, RALGDS, FMOD, SGO1, RADX, STC1, PMEPA1, GYG2, ELMOD1, GPR22, LMO7, CLCF1, PPP1R3B, H4C4, PCDHB4, COX6B2, SLCO4C1, RGS7, INPP5D, PCDHB6, KRT82, OGDHL, STXBP5L, VILL, CELF3, MAPK8IP3, WFDC12, CDCA5, NCOA6, LRP2, TMEM132B, SCNN1B, KIF26B, PRDM1, C22orf23, ZFPM2, FOXQ1, CACFD1, GPR137C, SLAMF6, SLC9A2, AZGP1, BMP2, PDE4C, C1orf116, TDRD9, TSSK1B, SH3PXD2A, KANK4, DKK2, SYT12, CRISP3, UBE2R2, SRD5A2, CACNA1B, GAS1, SACK1A, MAL, TICAM1, TGFB2, PRR12, ZNF750, CLCN5, ZMAT3, KRT4, TCF19, USP37, CERKL, QNG1, ERBB3, KDM6B, SMURF1, DNA2, RACGAP1, F7, MYO7B, TSPAN2, KCTD21, GADD45B, ADARB2, KMT2D, SCN4B, CRCT1, MTTP, SLC35G3, DCC, ADAMTS14, DPYSL3, ALDH8A1, CAMK1G, SFTPD, ABCG1, PDGFRA, RPS10-NUDT3, CLDN9, KIRREL2, PTX3, MAML3, P2RX5, ATP2B4, DOP1B, A2ML1, KCNA7, DAPL1, LRRTM4, SERPINE1, GSE1, UPK1A, LEMD1, ERV3-1, ADAMTS9, XYLT1, ARHGAP17, SNRK, SLC6A17, SMIM10, SIPA1L2, UBQLN2, LDOC1, ALOX12B, POLA1, TMEFF1, CGNL1, GIPR, CYLC2, LRRC10B, IGF2, RRAGC, HKDC1, KCNJ2, CXCL11, RAB40AL, CFH, HEPACAM2, FOXR2, GLDC, C1orf115, FTCD, IFITM10, CDC6, CD53, GPX5, C6orf132, KBTBD11, SLC1A7, TMEM45B, MN1, LMF1, VGLL3, PEG3, CHRM2, NLGN3, PLK4, C11orf96, PIP5K1C, SLC17A1, KCNT1, EVPLL, KLK10, RSAD2, MGARP, RNF39, ATRNL1, CHDH, ABL2, TP53INP2, RBP5, PNMA8B, NECAB1, DCAF12L1, FUT9, RLN1, HTR1F, C3orf18, MCM6, C9orf40, OXGR1, DAGLA, CRYM, FLCN, TNNT2, IL6R, PSORS1C1, RNF222, CYP2W1, RIPPLY3, C4orf46, GNG4, ATXN2, RFX6, CCDC141, VIPR1, PBOV1, IGSF22, COBL, GYPE, TNFRSF8, MAFB, STEAP4, OMG

Column: mbo006163134st7.docx-0-ALL_RNAs
Genes (7): CREB1, CDKN1A, RABL6, TGFB1, TNF, EHF, CCND1
